Paper: PMC12611387
Gene lists read by software from the paper's tables and supplementary files (Rummagene). Names were converted to human gene symbols, whatever the organism studied; row order is not kept.

Column: Supplementary_Table_1.xlsx-Sayfa1-Gene; Supplementary._Table_2.xlsx-Sayfa1-Gene
Genes (13): CNGA3 KCNV2 CNGB3 SEMA4A ABCA4 NR2E3 UNC119 PROM1 RP1L1 CRB1 GUCY2D RIMS1 CFH
